Paper: PMC2994196
Source: Rummagene, which extracts columns of genes from supplementary tables. Genes are given as human symbols even where the study used another organism, and not in the table's order.

Column: v1.xml-Table_I-SLC
Genes (5): SLC4A10, SLC4A4, SLC4A5, SLC4A7, SLC4A8
